Source: Rummagene, which extracts columns of genes from supplementary tables. Genes are given as human symbols even where the study used another organism, and not in the table's order.

Genes (5): CCL8 CXCL13 CXCL9 PLA2G2A TRIB2
Column: Table_4.xlsx-Sheet1-Gene
Caption: stepwise Cox regression method, and the coefficient values are shown in Figure 3D and **Supplementary Table S4**  Coefficient values of 5 signature genes in the multivariate Cox regression analysis  Click here for additional data file

Genes (200): AARS2 ABL1 ACAD9 ACADL ACADM ACADS ACADVL ACE ACOX1 ADIPOQ ADPRS AIFM1 AKT1 ALB ALDH2 APEX1 APOE APP ATF4 ATF6 ATM ATP5F1A BAX BCL2 BDNF C1QBP CALM1 CALM3 CARS2 CASP3 CASQ2 CAT CAV1 CAV3 CCL2 CLU COX5A CP CPT1A CPT2 CRH CRP CXCL8 CYBA CYBB CYCS CYP1A1 CYP1A2 CYP2D6 CYP2E1 CYP3A4 DDIT3 EARS2 EDN1 EHHADH EIF2AK3 EIF2S1 ELAC2 ERN1 ESR1 FARS2 FASTKD2 FMO3 FOS FOXO1 FOXO3 G3BP1 G3BP2 G6PD GAPDH GATB GATC GFM1 GFM2 GPX1 GPX3 GSR GSTM1 GSTP1 GSTT1 GTPBP3 HADH HADHA HADHB HBG2 HIF1A HMOX1 HSD17B4 HSF1 HSP90AA1 HSPA1A HSPA4 HSPA5 HSPA8 HSPB1 ICAM1 IFNG IL10 IL1B IL6 INS JAK2 JUN KEAP1 KNG1 LONP1 LYRM4 MAOA MAOB MAP3K5 MAPK1 MAPK10 MAPK14 MAPK3 MAPK8 MAPK9 MICOS13 MIPEP MPO MRPL12 MRPL44 MRPS16 MRPS34 MSRA MTFMT MTO1 MTOR MTRFR NDUFS4 NFE2L2 NFKB1 NFS1 NOS1 NOS1AP NOS2 NOS3 NOX4 NQO1 NR3C1 NUDT1 OGG1 OLR1 OSER1 OSGIN1 OSGIN2 OXR1 OXSR1 PARK7 PARP1 PINK1 PLA2G7 PNPT1 POLR1C POMC PON1 PPARG PPARGC1A PRDX1 PRDX2 PRDX3 PRDX5 PRDX6 PRKCD PRKN PTCD3 PTGS2 QRSL1 RYR1 RYR2 SDHA SELENON SERP1 SHC1 SIRT1 SLC25A20 SLC6A4 SNCA SOD1 SOD2 SOD3 SQSTM1 STIP1 TARS2 TGFB1 TLR4 TNF TP53 TRDN TRPM2 TSFM TUFM TXN TXN2 UCP2 VARS2 VCAM1 VEGFA VWF XBP1 XDH
Column: Table_3.xlsx-Sheet1-ORGs
Caption: were identified after considering the insertion between ORGs and FRGs ( Figure 1A ; **Supplementary Table S3**)  Thirty-four OFRGs were screened out after taking insertion between ORGs and FRGs  Click here for additional data file

Genes (391): ABCC1 ABCC5 ABHD12 ACADSB ACO1 ACOT1 ACSF2 ACSL1 ACSL3 ACSL4 ACVR1B ADAM23 ADAMTS13 ADIPOQ AEBP2 AGPAT3 AGPS AHCY AIFM2 AKR1C1 AKR1C2 AKR1C3 AKT1S1 ALDH3A2 ALOX12 ALOX12B ALOX15 ALOX15B ALOX5 ALOXE3 AMN ANO6 AQP3 AQP5 AQP8 AR ARF6 ASAH2 ATF2 ATF3 ATG13 ATG16L1 ATG3 ATG4D ATG5 ATG7 ATM ATP5MC3 BACH1 BAP1 BCAT2 BECN1 BEX1 BID BMAL1 BRD2 BRD3 BRD4 BRD7 BRDT BRPF1 CA9 CAMKK2 CARS1 CAV1 CBS CCDC6 CD44 CD82 CDC25A CDCA3 CDH1 CDKN1A CDKN2A CDO1 CFL1 CGAS CHMP1A CHMP5 CHMP6 CHP1 CIRBP CISD1 CISD2 CISD3 CLTRN COPZ1 COX4I2 CP CPEB1 CREB1 CREB3 CREB5 CS CTSB CYB5R1 CYBB CYGB CYP4F8 DAZAP1 DCAF7 DDR2 DECR1 DHODH DLD DNAJB6 DPEP1 DPP4 DUOX1 DUOX2 ECH1 EGFR EGLN2 EGR1 ELAVL1 ELOVL5 EMC2 ENO3 ENPP2 EPAS1 ETV4 EZH2 FABP4 FADS1 FANCD2 FAR1 FBXW7 FGF21 FH FLT3 FNDC5 FOXO4 FTL FTMT FURIN FXN FZD7 GABARAPL1 GABARAPL2 GALNT14 GCH1 GCLC GDF15 GJA1 GLRX5 GLS2 GPAT4 GRIA3 GSK3B GSTM1 GSTZ1 HCAR1 HDDC3 HELLS HILPDA HMGB1 HRAS HSF1 HSPA5 IDH1 IDH2 IDO1 IFNA1 IFNA10 IFNA13 IFNA14 IFNA16 IFNA17 IFNA2 IFNA21 IFNA4 IFNA5 IFNA6 IFNA7 IFNA8 IFNG IL1B INTS2 IREB2 ISCU JUN KDM3B KDM4A KDM5A KDM5C KDM6B KEAP1 KIF20A KLF2 KLHDC3 KMT2D KRAS LAMP2 LCE2C LCN2 LGMN LIFR LIG3 LONP1 LPCAT3 LPIN1 LYRM1 MAP1LC3A MAP3K11 MAP3K14 MAPK1 MAPK14 MAPK3 MAPK8 MAPK9 MAPKAP1 MARCHF5 MDM2 MDM4 MEF2C METTL14 MFN2 MGST1 MIB1 MIB2 MICU1 MIOX MLLT1 MLST8 MMD MPC1 MS4A15 MT1G MTCH1 MTDH MTF1 MTOR MUC1 MYB MYCN NCOA3 NCOA4 NDRG1 NEDD4 NEDD4L NF2 NFS1 NOS2 NOX1 NOX3 NOX4 NOX5 NQO1 NR1D1 NR1D2 NR4A1 NR5A2 NRAS NT5DC2 NUPR1 OSBPL9 OTUB1 P4HB PANX1 PANX2 PAQR3 PARK7 PARP1 PARP10 PARP11 PARP12 PARP14 PARP15 PARP16 PARP2 PARP3 PARP4 PARP6 PARP8 PARP9 PDK4 PDSS2 PEBP1 PEDS1 PEX10 PEX12 PEX2 PEX3 PEX6 PGD PGRMC1 PHF21A PHKG2 PIEZO1 PIR PLA2G6 PLIN2 PML POM121L12 POR PPARA PPARD PPARG PPP1R13L PRDX1 PRDX6 PRKAA1 PRKCA PROK2 PROM2 PRR5 PTEN PTGS2 PTPN18 PTPN6 QSOX1 RARRES2 RB1 RBMS1 RELA RICTOR RNF113A RPL8 RPTOR RRM2 SAT1 SCD SCP2 SENP1 SESN2 SIAH2 SIRT2 SIRT6 SLC11A2 SLC16A1 SLC1A5 SLC25A28 SLC38A1 SLC39A14 SLC39A7 SLC3A2 SMAD7 SMG9 SNCA SNX4 SNX5 SOCS1 SOX2 SQSTM1 SRC SREBF1 SREBF2 SRSF9 STAT3 STING1 STK11 SUV39H1 TAFAZZIN TBK1 TERT TFAM TFAP2A TFR2 TGFB1 TGFBR1 TIMM9 TIMP1 TLR4 TMBIM4 TMSB4X TMSB4Y TNFAIP3 TOR2A TP63 TRIB2 TRIM21 TRIM26 TRIM46 TSC1 TTPA TXN TYRO3 ULK1 ULK2 USP35 USP7 VCP VDR WIPI1 WIPI2 WWTR1 YAP1 YTHDC2 YY1AP1 ZEB1 ZFP36
Column: Table_3.xlsx-Sheet1-FRGs

Genes (34): ADIPOQ ATM CAV1 CP CYBB GSTM1 HSF1 HSPA5 IFNG IL1B JUN KEAP1 LONP1 MAPK1 MAPK14 MAPK3 MAPK8 MAPK9 MTOR NFS1 NOS2 NOX4 NQO1 PARK7 PARP1 PPARG PRDX1 PRDX6 PTGS2 SNCA SQSTM1 TGFB1 TLR4 TXN
Column: Table_3.xlsx-Sheet1-OFRGs

Paper: PMC9660228
